Paper: PMC13683996
Gene lists read by software from the paper's tables and supplementary files (Rummagene). Names were converted to human gene symbols, whatever the organism studied; row order is not kept.

Column: jmir-v28-e102862-s005.docx-0-Cluster
Genes (11): C4A C7 C3 C6 PLAC8 SUPT20H C2 BBS9 C9 C12orf57 C5
